Source: Rummagene, which extracts columns of genes from supplementary tables. Genes are given as human symbols even where the study used another organism, and not in the table's order.

Genes (49): WARS1, FOS, HSD11B1, SEL1L3, LPCAT1, GCLM, OPN3, NPY2R, RPS6KA3, PRSS35, ASXL3, THSD4, SRXN1, KIAA1217, BEND6, GRB10, CARS1, B4GALT4, FNDC4, JDP2, MGST1, PLSCR4, LPAR5, SLC7A11, LRRTM3, UGCG, HDAC4, OSMR, TTLL7, SARS1, PGD, SULT1C4, INKA2, FAM13C, ALDH1L2, SLC1A5, ITGA8, TXNDC5, NQO1, NPY1R, COL15A1, EPHX1, DEPP1, RNF24, COL12A1, DNAI3, FNDC3B, SLC7A5, NTN1
Column: 10565_2024_Article_9880.nxml-Table_2-HGNC_symbol; 10565_2024_9880_MOESM1_ESM.xlsx-S10-ensembl_gene_id; 10565_2024_9880_MOESM1_ESM.xlsx-S10-hgnc_symbol

Genes (2365): DZIP3, RPL7A, SYT1, MED14, MCOLN1, NCOA4, MTR, SYDE2, HACD3, GABPA, MAP3K3, ACP2, GAS7, PPP1R3E, ABHD17C, SREK1, TBX15, CD200, ALS2, DDA1, SLC27A6, SLC7A1, RPL15, CCDC112, UBE2J1, LNX2, LIN7A, ADAP1, STOML1, CSRNP3, RPRD1B, VASN, PPM1D, KCNAB2, NAB1, KLF7, TET2, ZNF493, PDIA4, STIMATE, FSIP2, CIPC, RABAC1, MYO9B, ANKRD20A1, SLC39A9, FAM89A, UBE2G2, AK1, MYDGF, ALG1, EIF2S2, CWC22, GCA, GSTP1, MAF1, GOLGA8N, MYL12B, B4GALT4, PLAAT1, PGM5, MAP3K8, LRRC23, FAM217B, ARMH4, NIPSNAP3B, ADRA2B, RPS27A, RPL34, S100A10, CEP350, MTUS1, MSN, STK40, CACNA1G, EEF1AKMT3, SLC7A5, CARS1, TBC1D20, HOOK1, SEMA3C, DEPP1, CD99, ZBED8, KIAA0753, RAB30, RCN1, BMERB1, CACNA1D, MOGS, NAPEPLD, NAGPA, ANK1, RASGRP3, CEP83, NRXN3, ZNF263, NUCKS1, ARHGEF2, ZNF608, CHIC1, JAM3, ARHGDIA, GOLM1, IRAK1, RAB5IF, EEF2KMT, CISD1, GNAI3, ENO2, RASSF9, GRIN3B, KIAA1217, ZNF625, PCM1, MMP24, SON, PHKA1, KBTBD6, ZMYM3, KATNAL1, SV2A, TRIB3, SLC35F6, LIMD2, STT3A, RPS3, YIPF3, BCAT1, GRIK2, FAABTP, ZNF610, TRIM54, DAP, TULP3, GANAB, LIMA1, EZH1, ASXL3, RNF121, EPB41L3, FERMT3, CSNK2A2, MAPKBP1, SH3RF1, WDSUB1, CDH10, FAM114A1, ZNHIT1, PRXL2C, PNMA2, SELENOF, RCE1, B3GALNT2, ISL2, EPS15L1, BMP2K, CCDC184, BRD10, ANKRD52, RPL37A, SLC15A2, DKK3, ANKRD18A, ARL17A, PCDHGB4, FSTL3, TSLIG3B, DPAGT1, GREB1, ADIPOR1, RUNX1, COL4A1, GATM, RALA, C11orf24, GSTA4, IL17RB, HSP90B1, RAPGEF6, DPM2, MAP4, P4HTM, KIFC2, FBXO40, CLOCK, GCC2, DHCR24, EDRF1, APCDD1L, BEND6, ANP32A, RPL29, GCFC2, PDLIM3, EFEMP1, PRTG, ELAVL2, FRMD3, NOPCHAP1, PEX1, PRMT2IP, NUP42, SMTN, RAB3IP, PTGR2, PGAM2, CARD8, SLC1A1, SOS2, PRKG2, HTR4, SLC37A1, CYP4F12, SHC2, LRRC10, APBA2, FNDC3B, MN1, TPT1, KIF3C, PTEN, PLBD2, YIPF1, UST, BIN1, EID1, CDK4, ZNF248, FGFR1OP2, SCAPER, GATAD2A, RAC3, TRPC3, MRPL42, FN1, ZFYVE16, LHFPL2, CNTNAP3B, HMOX1, CHAC1, MYCL, CLPTM1L, ZNF586, PPP2R5B, SH3BGRL, ZNF704, LRRC3, SEMA4F, PGM3, ABCB1, CHN1, ARF6, LNP1, NDUFA5, RASSF3, OAZ1, RIPK1, KDM6A, FARP1, PPWD1, TIA1, JAGN1, E2F7, CAPG, ABHD10, SORBS3, SHKBP1, SLC6A9, CCDC92, MEX3D, EIF3B, NEB, MTARC1, H6PD, DEGS1, KHNYN, UTP25, PHYH, AQP1, DICER1, FOXO1, ATF3, MAP1LC3B, ARL4C, NDRG4, BRWD1, C1orf56, LOX, WIPI1, SIGMAR1, PPP2R2B, GJC1, CSGALNACT1, CHRM3, TOGARAM1, KIF21A, SUCLA2, ACTR3B, SH3TC2, RPL28, TXNDC12, RAB7A, PARM1, TRPC4AP, SLC4A2, SPAG16, UNC13A, BACE2, DHRS11, LASP1, AKR1C2, SLX1B, CLHC1, SCARB2, EEF1A1, GRK3, LTB4R, SERPINH1, HSPA6, CHST15, CDS1, HCCS, RAMP1, TRIM52, ZNF445, TRAPPC13, TMEM163, ACVR2A, EHBP1L1, SARS1, ITM2A, DUSP22, NQO1, ABLIM3, PROSER2, MC5R, FBXO22, LIG3, COASY, TPRA1, NEURL1B, RBFOX1, CPEB3, ZNF431, EBNA1BP2, RAPH1, ZYX, NMNAT2, LITAF, KCNQ3, CPSF6, ZFP14, DMAC1, CDKL5, GNPNAT1, SLC1A2, FYRD1, ZBTB18, KDM1A, CD276, MALL, CADPS, NPC1, IREB2, RNF43, PIK3R3, MYADM, CKAP4, NFE2L3, TBCB, ANKRD26, MSL1, ZDHHC21, CEP290, ERMAP, C12orf43, CREB3, VLDLR, STK10, RPL32, SEC14L5, COL4A6, JMJD4, CNIH4, KBTBD8, PCDHGA7, OTOGL, SELENOM, TBC1D9B, SLC37A3, CAP1, PKNOX2, COPG1, PHC1, MDH1, OSMR, PROX1, ID2, ITGA4, NPR2, ITGB1, SEL1L, SHISA5, MCC, PAIP2B, WDR46, KLF11, OAF, MAP2K2, MPDU1, IGF2BP1, PDGFA, CNTLN, ICMT, PPARG, RPS10, EFHD2, MAFG, DBT, ZNF585A, CDH13, SPIRE1, GANC, UBQLN2, SC5D, AVEN, CDK2AP2, APRT, GALNS, UFL1, RGS10, STBD1, RSRP1, NDRG1, PHKB, DGKB, GFM1, CSMD1, ITGA10, MAGED4B, PTTG1IP, SORCS2, RDX, ZDHHC18, B4GALNT1, MSANTD2, CCN2, ZNF107, ACTB, APBB2, TTC9, MYO1D, GIT2, NPTX1, CEP97, ZNF711, VANGL2, UBN2, C5orf22, HEATR5B, PRDX4, MB, PLA2G15, TNFAIP8, ASH1L, UNC93B1, ZNF24, KLF6, FERMT2, RETREG2, MLPH, GALNT8, DOP1A, EIF6, ZNF594, ATF5, TXNDC11, SPHKAP, LRRC14B, RRAS2, MARCHF3, ANXA11, SLC1A5, NXPH4, CXCL2, ERLIN1, GABRE, PVR, ANO5, ANO10, ZNF106, NNT, DCAF16, FOS, ZBTB20, MANF, GRB10, ZNF91, G6PD, DAPK3, CEBPZOS, METRNL, LRRK2, COTL1, STK16, MACROH2A1, C2CD5, PCBP3, TXNRD1, ZNF8, CHD7, ITGB4, THSD4, DAXX, PANX1, PBX1, FGL2, CAMK2A, GNG12, LONP1, SLC9B2, FRMPD1, LAMP3, NADK, PDE3A, TBC1D22A, GCC1, TRADD, P3H3, NFYB, SEC11A, PPP1R9A, PPP1R12C, PDE6D, S1PR1, PDE7A, ZNF292, RPS21, SCIN, TP53BP2, SCARF2, TBX5, UBR5, BCL2L11, PDK3, FNBP1L, NMI, TXN, HEY2, TBXA2R, GLIPR2, MAP3K1, ZMAT1, HTATSF1, ADAM19, RPS18, JPH3, NFATC2, IFT38, SLC66A3, MAPDA, ENDOD1, ST6GALNAC3, ZNF652, OCEL1, AP2A2, UGT8, ZSCAN31, PAQR8, CCDC138, SECISBP2L, SDHC, BTG1, HS3ST2, ATP6V0E1, GTPBP2, PHACTR2, HS2ST1, ACKR1, AREG, SPTAN1, SHPRH, ADAM11, INKA2, CXADR, C8orf58, MPPED2, CTDSPL2, SLC5A6, DNAI3, MED10, TUG1, CNIH1, SPTLC2, SETDB1, HSPA5, THAP9, ACLY, LIX1, MSC, RCOR3, NDUFC1, OS9, TPM3, NOMO1, RFX5, DBNDD2, RAB3C, TRIR, HMG20A, CEP43, FBH1, ZNF606, RBMXL1, USP33, RAB5C, CDCA7L, TMEM161B, PACS1, ZNF626, HYOU1, TARS1, CERS2, PLAG1, BRI3, FANCC, HNRNPAB, PRMT2, RXRG, FXYD5, MAP2, DNMT3A, BRD3OS, GBE1, VASH2, DENND6B, ATP2A3, PPP1CA, POTEI, SCAMP4, TMEM140, PDIA3, MYBPC2, C1QTNF1, CREB3L1, LTA4H, ZNF880, SGPL1, MT2A, GLB1, CUL4A, DOK3, BMP1, UQCRC2, EPHA3, MT1X, TM4SF1, ECE1, DCAF7, ZNF552, TTC39C, SFXN2, CD44, RAB11FIP5, JTB, TSPAN11, PDIA6, TMEM43, C11orf71, BACE1, SLC16A9, ACTRT3, RAB8B, TFE3, HM13, ARHGAP45, IQGAP1, RNPEPL1, CREB1, FKBP9, USP45, CDH26, TSPEAR, EVA1B, DUSP23, GRAMD2B, IGSF8, SUMF1, GPCPD1, SLC2A12, MTURN, PHETA2, BEX2, SIRT5, ZNF33B, ZDHHC9, SCN1A, H2BC8, RNPC3, PIK3C2B, SPINK5, MYC, TNC, GNAI2, TRIM58, C1QTNF5, NEU1, TMEM184B, DNAJB11, FTL, NUDT21, KLHL15, PAPPA, POGZ, PREX2, SRGN, VAC14, PARP1, TSPAN14, ERO1A, KCNH7, SLBP, MEIS3, MYOF, DUSP1, ZNF518A, RFX7, THAP6, FKBP2, GALNT2, ATAD2B, CTNNAL1, FIBCD1, GDI1, FAM169A, CCDC71L, ZNF385B, LRRC59, SPRY1, P3H4, RPS8, TJP2, STX1A, NFIX, CELF1, MGLL, MMP19, METTL1, PRICKLE2, BYSL, BOK, SLC3A2, PPARD, PSMB2, LANCL1, EIF5A, KCNIP3, SLC35G2, ZSCAN16, CD84, SLC6A6, RBM18, INTS6L, CAPZB, TCF21, CADM3, CTSC, ZNF516, PLXNA3, LMO7, NR3C2, TMEM176A, AP2S1, FANCM, SHMT2, SNTB1, PPP1R11, STIM1, ZNF780B, TMEM132B, LYPD6, VKORC1, MED20, PDZRN3, FBXO3, PIK3AP1, GNB1, RPRD2, EDIL3, PPP1R18, ATG101, POFUT1, MRPS9, SPNS1, IL4R, RPL26, ACOT9, ZDHHC24, RYK, XPO1, EEA1, FCRLB, PALM, IL33R, TRAPPC5, ISYNA1, UAP1, FAM184A, TFCP2, AKT1, ZFAND4, TRIO, RBM5, NHLRC2, SLC35H1, KDM5B, NAA40, CAPS2, LMOD3, EXOSC6, GPR108, ZNF638, SARAF, LTB4R2, UBL4A, TGFBR1, ARF3, SSR2, MYH7B, RAB8A, GAB1, PCCB, RPS11, PLCB4, SH2B2, ARPC2, RIC8A, TAGLN2, P3H1, RGMB, ESRRG, PSMG3, BMPER, TMBIM1, DCLK1, FRRS1L, DNAJB12, PLIN3, RGS6, NCOA7, PPFIBP2, POLK, ERRFI1, HERPUD1, ERC2, PGD, ERFE, ARL14EP, WTIP, TWIST2, EEIG2, FYN, NECAP2, SLC39A1, NME2, SLC35F3, PITPNM1, CD151, MTPAP, PFKL, DOCK9, GFUS, CORIN, RERG, DDOST, ERICH5, ARHGAP24, ZNF469, SNRPB, WARS1, PANX2, ARL5B, GPATCH11, TPST2, LRRC32, GPC6, ERGIC3, TP53INP1, ADRB2, CAMKK1, RAB11FIP1, SEC61B, IRS1, TMEM72, DHRS9, RAB6B, ANKAR, PHIP, ALDOA, COLGALT1, SH3BP5L, FLNA, PHF10, ANAPC11, EPAS1, RUBCN, TIMP4, NIBAN1, ALCAM, ZNF561, ANKRD40, HMGN5, MEDAG, MGAT1, PDLIM7, TCAIM, RAB32, SLFN11, PARG, PBRM1, FILIP1L, DTD1, TFDP2, ZXDA, NELFE, PPP1R3B, NCALD, HLTF, TEAD4, VPS26C, PPP1R1C, CPA4, PLEKHG3, CTSD, EEIG1, RSBN1, LRRC8A, DDAH1, SH3BGRL3, USP37, RND3, AGL, VSNL1, ADHFE1, IFNGR2, DGKE, VAT1, C2CD2, TPM4, CUL5, PIH1D1, ZKSCAN2, ARMC9, XPOT, ADAM22, SCN2A, GRIP2, FBXL5, C22orf39, CCNB3, NACAD, LDLR, TPST1, FAM199X, RNF24, DGKQ, CLDN1, PLEKHA6, B4GALT6, H2BC9, ATAD3C, TSPAN4, KLHL17, MGAT4A, ELOF1, ZMYM1, ZNF682, DOK1, SGSM1, ART3, INTS8, PCDHGA10, SLC6A1, S100A16, PGLS, PNMA8A, IFT81, B3GAT3, BUD31, RUNX1T1, TSPAN17, PRKCSH, MRPL43, AVIL, MMP14, TSPYL4, DOCK6, L2HGDH, PRKAA2, SLC35C1, NPY2R, OSBPL3, CD99L2, TPRG1L, TNFRSF19, PHKA2, DSC2, INF2, KDM3B, NAMPT, PEG10, TLR4, SDF2, MEAK7, ATF4, CDKL2, PCNA, SRXN1, FLII, GPD1L, SWI5, PDE1A, SLC71A2, SPN, RPL7, COA7, VPS36, RALGPS2, CERCAM, ZNF253, FMR1, SUZ12, CCDC93, FAM13C, CDR2L, MPHOSPH8, ATG14, ADD3, IARS1, PLEKHO1, ASB11, ACADM, KIAA0930, PRELID1, SLC8B1, CALD1, GLIS3, SORL1, FLT1, DENND4C, LRRC39, RPN2, FAM219A, HSD11B1, TMEM154, TMEM208, CTSB, SELENOS, ADAMTS2, LMBR1, AMFR, G3BP2, TRIM33, FAM89B, LYSMD1, ZCCHC17, ITPRIPL2, MYD88, HADH, BEAN1, EPHX1, CASP4, PNP, PPIL4, OCIAD2, CRYBG3, ANAPC13, XPNPEP3, GPR176, PPM1K, PCLO, IMPA1, CPNE4, GCNT2, CD9, PHYHIPL, NECAP1, UBR3, ATE1, SLC25A27, CARNMT1, TOM1L1, TMED9, IRAK2, NDUFA10, ITGB3, COBLL1, SH3RF2, CAVIN1, ELF4, CCN1, LOXL2, TMEM200C, ELOVL1, PLEKHA7, PTMA, LRRC8E, PTPRF, PPIB, CREB3L2, RBM12B, ZNF12, CILP, BRD4, PLXNC1, CDR2, HELQ, CXXC4, DAD1, HCN1, KIAA0586, RPL27A, PPP2R5D, MGST1, TMEM115, PABPC5, CXCL12, TEAD1, CNIH3, ICA1, TMX1, EID2B, RCOR1, RBM15, PYGL, ST6GALNAC5, EID3, CRPPA, TUT4, ICAM1, NUDT6, CMIP, HSPA4L, SNX16, SH3GLB1, SOX9, CYB5R1, HLA-C, ADAM9, MFAP5, UBE2O, ESYT1, RPN1, ADAMTSL5, CEBPG, MRTFB, NOTCH3, UNC119B, TRUB1, NUMBL, KLC2, PTGR1, TLL2, ZNF808, PCMTD2, UBA3, NHLRC3, NUP62CL, TCEAL1, ENTR1, PLXND1, TEX261, ARHGAP28, CSNK1G2, SIAH2, SURF4, GNAO1, MFSD12, IFT74, ZNF84, NECTIN2, MUC1, RABGAP1, PAAF1, CAPN7, DDN, UCHL1, EFNA2, MIPOL1, MTHFD1L, CTSA, ZNF773, NPM1, COL12A1, OAT, CHRM1, OSTF1, PTK7, STRIP2, DDX50, JUN, PCDHGB7, NMNAT3, NEK1, ACAT1, CNST, ETNK1, ELP3, CCDC60, SND1, ULBP1, FRA10AC1, SRPRB, GFM2, RPL12, RELCH, DTWD1, BID, CMTM3, GPR183, GBA1, COQ6, CCNL2, PEX26, RPS14, APC, SVIP, SPTBN2, RB1, SESN1, MBIP, RBM27, CCNI, SCN3B, STC2, NUPR1, RRP7A, SERPINB8, EFCAB7, ICAM4, ADAMTSL1, TMEM35A, TBC1D16, RFX3, NAGLU, AKAP1, TJP1, WDR54, ALKBH3, COQ8A, TBL1X, XXYLT1, PLSCR1, MRPL17, MON1B, SCAI, PKIB, OPTN, TMEM268, TGIF1, TMEM106B, ERBB4, C1orf159, LIN37, SRD5A3, OTUD4, PKN1, NNMT, PSMB7, ATP8B1, UGCG, TGOLN2, NIBAN2, SAP30BP, ZC3H6, ANKRD2, STX7, DECR1, NAALAD2, PAXBP1, KCMF1, ZNF83, SUMF2, UNC80, RBX1, TYMS, JDP2, SPRED2, NT5E, TIMP2, B4GALT5, USP10, SLC25A40, TM2D2, GAL3ST3, CPNE7, PSENEN, ARSJ, FAM50A, MYOM2, LPCAT1, MUC19, CEP57, MRPL35, PSIP1, GXYLT2, WDR37, DIP2A, LOXHD1, POMGNT1, CCNQ, FKBP10, STAMBPL1, TRAM1, C1RL, APMAP, TMEM62, PUDP, RGS4, KXD1, NTNG2, ABCC9, FADS3, IL32, FNDC4, EIF4A1, GPD1, ALAD, SDF2L1, EBF4, TNFRSF9, F8, CD63, PDIA5, MT1F, THSD7A, RASA3, CNN3, INTU, MEF2C, CYFIP1, SNAPC3, TRAPPC11, BMP2, SMAD9, EYA4, TAF9B, RPS7, MBOAT1, PTPRA, CAMKK2, CCDC137, PPP1R1A, CALHM5, HYAL3, LOXL3, VWA1, BAZ2B, ZNF441, DUSP3, TNRC6C, TNFRSF12A, NCLN, LSM10, ACTG1, SNX9, NT5DC1, CHCHD2, ZNF763, PUS10, FAM168B, RASL11B, RPL35, CCDC107, SEMA6D, CLTA, DENND1B, SPHK1, PTBP1, DSP, FCHSD1, ORAI2, DERL1, SLC9D1, MBNL3, SEC24D, FGF7, BKGD, RNF181, RAB36, ITLN1, STUM, GPRASP1, DLGAP4, PANK1, SSH2, TAGLN, PHF7, HIBCH, PYCR1, HPS1, ZBBX, SFXN3, ITGB5, TOX2, ABAT, ATF7IP, SETD6, VCAM1, RBM41, PNRC2, DNAJB4, EXT2, MAN2B2, TMEM273, CNOT12, CACNA1H, PRAF2, LMAN2, MRTO4, ZMAT3, KCNJ2, SLC39A13, SLC26A9, LIX1L, TRAM2, FGD6, ATP1B3, VWDE, HOOK2, FADD, MYO1E, MAML3, SUSD2, RPL6, FRY, SYNPO2, SLC43A3, RTN4RL1, IMPDH1, AHCYL1, SEL1L3, QPRT, PRKAB2, MMACHC, FBLN2, TRPC1, CCM2, RPS6KA4, PTBP2, ARMC7, GIPC3, ADAM15, IL1RAP, PAPPA2, SLC2A10, ANXA1, CDH11, POLH, AMACR, FBXL16, ARMCX1, BOD1L1, SLC2A6, SAT1, H3C8, ZNF521, VIM, SEPTIN6, SPATA2L, AHNAK2, MICB, PHGDH, VPS13A, NPAT, PACRG, SP4, SLC35E1, CALU, CENPB, GET3, SMOX, ATXN1L, CHPF2, GPR137B, SYVN1, TMEM263, SENP7, LZTS3, EFNA5, HAS2, CDKN1B, VPS50, PCF11, POLE4, LIPA, FAM227B, CNPY2, FRMD8, ARMCX6, RPL37, RPL31, GPRIN3, PURA, CBFA2T2, OPN3, SERGEF, RPS6KA3, MNT, ENPP5, ANXA2, CMTM7, TMEM9, ADAMTS14, ARAF, TRIP10, GRM1, PLEKHD1, NOS3, RGPD8, ZFAND1, ALG3, N4BP2, FOSL2, GOPC, GARS1, SHROOM1, P4HB, POLB, MECR, RNASET2, NIBAN3, AMPH, IL18R1, TNFRSF11B, MAP2K6, FGF13, SGIP1, WDR45, RPL14, KIAA1328, PLCD4, SEMA4C, RHOG, CYP39A1, ATF7-NPFF, DPYSL3, ACP6, FBLL1, CSRP1, RALBP1, PSMD9, BCAN, USP46, LMF2, TENM3, ZBTB37, ARSB, SUSD4, AKAP9, LURAP1L, NDST3, FBXW9, HDIP1, XNDC1N, ERP29, DNAJC19, MPZL1, CARMIL1, GRIN2A, CAMK1G, IKZF2, DIRAS2, SLC41A1, MAP1LC3B2, NSMF, BCAP31, ACBD5, MOG, IGFBPL1, KIRREL1, PRSS35, INPP5D, TMEM102, YKT6, IL17RA, POFUT2, SORD, ZNF846, ZBTB26, CTSV, CTTNBP2, RPL10, PDZD2, RPAP2, REV3L, CLCN4, CTIF, TRIM56, BHLHE40, MXRA8, ZFP57, MAPK3, RALGPS1, MXD1, OSTC, KLHL26, ATCAY, MYO1C, BEX3, TMEM258, SYNJ2BP, SUPT20H, HERC6, NSD1, CCSER1, LRP10, CPVL, IP6K1, TXLNG, SH3BGRL2, PRDM5, SLAIN1, MOB3A, TMEM38B, RNF130, DDI2, AKAP11, NKTR, FKBP1B, PSMB1, MLF1, HAGHL, GPALPP1, COQ9, EIF2AK3, TM9SF1, TCF4, FLI1, ZNF677, MGA, SEM1, TRIM5, ADM2, BDKRB2, RNF145, MFGE8, TOMM70, PLEKHH1, SPATA7, CEP44, ZNF540, RPL3, PLAUR, PTPRH, LPAR5, CD81, ELP4, FRMD4B, HHATL, ZNF738, SLC16A14, MAP7D2, CMKLR2, PDE8B, MSI2, XPO5, NPY1R, RPL23, AXIN1, SPG11, NKX3-2, RPL36AL, PDLIM4, DDHD2, ELMOD1, ADNP, GPR22, POMT2, PTX3, CCDC160, IKZF4, SLC25A43, TCEAL7, ARSD, ZNF587, ZDHHC3, TMEM176B, MTERF2, PEPD, CLEC2D, TMSB10, CHD1L, RRAS, TBCEL, HEXA, ABCC3, GNB4, PLCH1, LONP2, PDE6A, HMGA1, MYLK3, ASH2L, RPLP0, HMCES, ATP2B4, NAP1L4, NSD3, L3HYPDH, LAMP1, CLCF1, KIAA0040, RCBTB1, B3GALT2, LRRTM3, CAPNS1, CEP68, SLF2, TMEM182, TTC33, RECQL, CNDP2, ANXA5, TMSB4X, LIN28B, TBL2, SOX5, GUF1, LARP6, DNAAF10, LCORL, CBS, FBXO17, GSTK1, KCTD21, FGF5, CCT5, ZNF621, GASK1B, TTC12, TSPO, ITGA5, SLC16A3, DNAJB1, RER1, AASDHPPT, PTMS, ADCY3, COX7A1, VTN, LMCD1, TRMT1L, ANKRD6, ARRDC3, ERI3, ZNF44, CEP192, ANGPTL4, SLC7A11, UPK1B, GOLGA6L9, TFAM, ZNF708, UBE2L6, PTCD3, CNOT9, CRY2, ARPC1B, HIPK1, TRPC4, MRPS30, FSD1, P2RX1, KRABD3, ABCA5, SLC52A2, SERTAD2, RNF187, CLIC1, FBL, PCDHGB6, SETMAR, HRH1, LYN, SIN3A, TAF4B, ZKSCAN3, EPM2AIP1, LIAS, ADGRL4, CLASP2, KDELR2, CCDC88A, CEACAM19, FASTKD1, ARG2, ITPKA, KLHL7, SETDB2, SRRM4, PWWP3B, ARID5A, FIGN, TIMMDC1, TMEM147, RPL18, EMP3, COL4A5, CLIP2, RRP1, CYFIP2, ACADSB, ABCD2, ZNF546, PCK2, TMEM109, ADGRE2, OAZ2, CTDSP2, DEPDC5, SOCS6, WDR1, GUK1, SMIM10L2A, RPS4Y1, DUSP28, NEK9, CNTNAP1, TKT, NUP85, PLA2G4C, SLC39A7, CLSTN1, NPC2, NKD1, TNNT1, C2orf69, SBNO2, NVL, TMEM219, TRIM24, TMBIM6, PSAT1, RTN3, TTC21B, KCNG1, RTTN, CHST11, L1CAM, TSSK3, CTH, ZDBF2, GOT2, BBS10, ZNF433, PWP1, FUBP1, SESN3, PNISR, ADPGK, CROT, TNFRSF1A, TUBD1, CERS4, SH2B3, TMEM165, KLF16, FGFRL1, TBC1D32, POLR3GL, GTF2I, EIF1, EIF4EBP1, TMEM64, RHOB, GPRASP2, TMEM181, CPQ, NTN1, EYA3, CKAP5, QSOX2, PHF6, ABRA, TRIM2, FXR1, EPHA4, GABRB2, PGAP1, NFKBIB, SALL1, DNAH6, SYNJ1, SLC16A7, ZFAND2A, KAT7, CHRNA3, JMY, CXCL8, MTHFD2, CCDC141, DTWD2, PKN2, SPATA18, NUDT13, CA14, MARS1, IFIT1, INSR, GSDME, SV2C, RNF185, FYCO1, KPTN, ITGA3, JOSD2, PLP2, SCN9A, TBC1D31, GPAT4, SGCB, CAPN3, PARD6G, PEA15, PDE4A, TFAP2A, UCK2, OTUD3, NFYC, PPP1R12B, PAPOLG, PHC3, ITPRIP, BMP8B, LOC122539214, AKAP19, MVP, TCIRG1, NR1H2, TCEA2, SLC25A1, IL6, PSMA7, EPS8, P4HA3, TOR1B, FAM168A, ZNF141, RBL2, RAB31, ACTN1, STRBP, RIMS3, GPC1, ZNF737, CX3CL1, KPNA5, TRAF7, GLCCI1, SLC35A2, ORMDL3, AIFM2, RHOA, GP5, PRNP, B3GALT6, PTPRN, CARD10, SOCS3, ERGIC1, LEMD2, MGAT4C, FAM13A, DAB2, CPEB2, TXLNB, UBA5, COMT, ALDH3A2, TOB1, MAPKAP1, OPA1, SYNE2, RIPOR2, SATB1, ADPRHL1, NUTM2D, CDC42EP1, DGKK, KCTD17, TET1, ANKRD18B, NUP58, PLEKHG1, RPL18A, KCNMB4, GRB14, MID1IP1, OR4F17, SGPP2, COL19A1, CLN3, USP48, FAXDC2, ZNF442, DACH1, DBN1, ZNF611, FAF2, FAM174C, FAT1, KLHL5, MGAT4B, ASB15, PLXDC1, NRSN2, RPL13A, TYRO3, C12orf75, CLDN9, PLCG2, DLG2, POLR1E, RECK, PLEC, ALDH6A1, TXNDC5, IL1R1, TOP1MT, RAB34, MOB1B, DAAM1, SHROOM3, NLK, HIRA, SRD5A1, SMAD5, EHD2, ADGRB2, ZNF793, IGFBP7, HSPB6, CAVIN3, PPP1R3A, ABCC4, CACNB4, MAPK7, CLDN15, NPR3, TLCD3A, KLF4, RCN3, PKIA, MLLT3, ATP9A, ASPHD2, NTPCR, QPCTL, TMEM168, SPIRE2, TNS1, MTMR1, UACA, C11orf87, THBS3, PATL2, MYPN, ATP13A2, ZYG11B, CD59, PLCXD3, PTPN9, EIF4A2, SLC35A4, STUB1, CFLAR, POLG2, MRPS25, SEMA3A, KCNIP2, COMMD3, ISG20L2, SLC35B2, SLC39A11, DDX24, MLXIP, STEAP1, AGTPBP1, RASL10B, VSTM2L, CMBL, EVC2, TCEA3, RANBP2, NTN4, NUDT7, ANP32E, TOR3A, DRD1, GGCX, FRK, DCTD, CBR1, HLA-E, GPD2, DPYSL2, ACVR1, FSCN1, KY, DPF3, MXRA7, AKT1S1, STAB2, TOR1A, CRNKL1, CASD1, CYB561D1, KDELR1, HK2, ERI2, TSPAN7, FOXJ3, CTNNB1, ZNF701, MAFF, SLC35B1, DDIT3, WEE1, CBR4, CFAP221, TMT1A, RFLNB, SUSD1, HELZ, PRUNE1, SF3A1, PLAT, HSF2, RILPL2, SLC20A1, FTH1, RAB13, TNFRSF10C, HINT3, SEPHS2, MRAP2, IGFBP5, DYRK2, C9orf72, MYH11, MYRF, TALDO1, BRWD3, IRAG1, ALDH1L2, ASNS, ATP6V0B, CYP7B1, CNOT6L, ZRANB3, SLC25A23, C3orf52, SLC6A15, PTPN4, PIAS1, NEDD8, PSAP, GRAMD1A, SNAP91, PPFIA2, CFTR, NOVA2, MAFK, RCSD1, RELB, SMIM8, MYOM3, FANCL, R3HDM1, PTCHD1, DUSP19, RPL22L1, INTS13, MAPK8IP1, ENO1, H2BC7, FRMPD2, HECW2, SDHD, TRIB1, UBR1, WWP1, TMEM144, HOMER3, TTLL12, FHL1, HERC5, ALG5, YTHDC1, SCYL1, F11R, EPHX2, BACH2, AFF3, S100A11, KAT2B, TMEM121, CTSL, DHRS7B, SCAMP1, ZNF772, DNASE2, FLNB, ADGRA3, EIF1AD, LIMK1, CFL1, RACK1, ZBTB7A, P2RX5, PXDC1, ACVR1C, RASA4, MED28, CCDC146, SLFN5, KANSL1L, CELSR3, NAA16, XBP1, ABCA3, HAPLN1, FBXW7, GNAZ, HTATIP2, KRT18, ARK2N, ZNF10, RPS19BP1, MICA, CDYL, AFF1, SARM1, RAI14, FZD7, JOSD1, RDH10, SLC25A36, SLC60A1, NPTX2, TFPI, NRXN1, DNAJC1, EED, CARF, KATNIP, TMED3, PPP1R14B, COL5A1, GOLGA1, SNRPD2, CHSY3, LDB2, APOBEC3C, ORC2, FAM241A, IMP4, OSGEPL1, PPT1, ULBP2, SNX11, NANS, AXIN2, MIF, RASGRP1, RRBP1, RBM24, RBM26, PIP5K1B, CCP110, SUPT7L, SPRED1, RAB15, CCDC85C, SCRN3, LGALS1, ZSCAN30, SLC40A1, BCL9, RD3L, MPRIP, CCDC121, SEC61A1, KLHL29, CACNB1, GNB2, FAT3, PRELP, MAP3K6, DPY19L2, PKD1L2, ELAVL1, ATP10A, ZNF154, TSPAN12, SERINC2, TMEM14A, SPSB4, CHMP3, MITF, MON2, COL15A1, IRF1, FUOM, SCAMP5, INPP5F, IL34, SMC3, MYH9, MLH3, EPHA7, MFSD1, ARHGAP6, MIF4GD, CCN4, CENPC, SLC35F2, KLF2, ALDH1A2, FBRS, SZRD1, ZBTB10, KAT6B, HSDL2, FKRP, MPHOSPH9, MYSM1, PSORS1C1, PCDH1, MTFR1L, AASS, EPB41L4B, GALNT5, RPS5, HPS5, RGPD6, ASPHD1, ABRACL, SEZ6L2, RARB, PLOD3, EDEM2, ATP2B1, DNAJC6, PIEZO1, FGF12, ACADVL, PALM3, POLR2J3, PLSCR4, SDCBP, MCCC2, IL15RA
Column: 10565_2024_9880_MOESM1_ESM.xlsx-S5-Ensembl

Paper: PMC11213733 (part 1 of 2)
